Paper: PMC6556926
Source: Rummagene, which extracts columns of genes from supplementary tables. Genes are given as human symbols even where the study used another organism, and not in the table's order.

Column: OJVR-86-1667.nxml--Farm_no
Caption: farms ranging from 4% in farms 7 and 8, to 16% in farm 9 (**Table 2**)  Number of samples collected and Salmonella isolation rate per farmNF1F2F3F4F5F6F7F8F9Total
Genes (7): ATP5PF, F2, F3, F5, F7, F8, F9
